Paper: PMC4317495
Source: Rummagene, which extracts columns of genes from supplementary tables. Genes are given as human symbols even where the study used another organism, and not in the table's order.

Column: ncomms7135.nxml--Gene_name
Caption: by MS, of which 73% were more than twofold enriched in active integrin complexes (**Table 1**)  Activation state-dependent recruitment of microtubule plus-end tracking proteins (+TIPs) to integrin complexesARHGEF2BCAS2CDK5RAP2CKAP5CLASP1CLASP2DCTN1DIAPH1DSTDYNC1H1KIF18BKIF2CMACF1MAPRE1MAPRE2
Genes (15): ARHGEF2 BCAS2 CDK5RAP2 CKAP5 CLASP1 CLASP2 DCTN1 DIAPH1 DST DYNC1H1 KIF18B KIF2C MACF1 MAPRE1 MAPRE2

Column: ncomms7135-s2.xlsx-Supplementary_Data_1-Unnamed_4
Caption: Supplementary Data 1Proteins identified in active or inactive integrin adhesion complexes by mass spectrometric analysis
Genes (2206): AAAS AACS AARS1 AARSD1 AASDHPPT AATF ABCE1 ABCF1 ABCF2 ABHD14B ABL1 ABT1 ACACA ACADM ACAT1 ACAT2 ACIN1 ACLY ACO2 ACOT13 ACOT9 ACP1 ACSL1 ACSL3 ACSL4 ACSM3 ACSS2 ACTA1 ACTA2 ACTBL2 ACTG1 ACTL6A ACTN4 ACTR1A ACTR2 ACTR3 ADAMTSL4 ADAR ADD1 ADH5 ADNP ADRM1 ADSS2 AFDN AFG2A AFG3L2 AGFG1 AGO2 AHCTF1 AHCY AHCYL1 AHCYL2 AHNAK AHSG AIFM1 AIFM2 AIMP1 AIMP2 AIP AK2 AK4 AK6 AKAP8 AKAP8L AKR1C1 AKR7A2 ALB ALDH16A1 ALDH18A1 ALDH1A2 ALDH1B1 ALDOA ALDOC ALKBH4 ALYREF ANAPC1 ANAPC5 ANAPC7 ANK1 ANKFY1 ANKRD17 ANLN ANP32A ANP32B ANP32E ANXA1 ANXA11 ANXA2 ANXA7 AP1B1 AP1G1 AP2A1 AP2A2 AP2B1 AP2M1 AP2S1 AP3B1 AP3D1 AP3M1 AP3S1 AP5Z1 APEX1 API5 APOBEC3C APOE APOH APRT AQR ARCN1 ARF1 ARF4 ARF5 ARF6 ARFGAP2 ARGLU1 ARHGEF1 ARHGEF2 ARID1A ARID2 ARID3A ARIH2 ARL1 ARL2 ARL8B ARMC10 ARPC1B ARPC2 ARPC3 ARPC4 ASCC1 ASCC3 ASF1A ASF1B ASH2L ASNS ASPM ATAD3A ATAD3B ATIC ATP5F1A ATP5F1B ATP5F1C ATP5IF1 ATP5ME ATP5MF ATP5MG ATP5MK ATP5PB ATP5PO ATP6AP2 ATP6V0D1 ATP6V1A ATP6V1B2 ATP6V1E1 ATP6V1F ATP6V1G1 ATXN10 ATXN2 ATXN2L AURKB AVL9 BABAM1 BAG2 BAG6 BAIAP2 BAZ1A BAZ1B BAZ2A BCAS2 BCCIP BCL2L1 BCL9L BCLAF1 BCR BDH2 BIRC6 BLM BMP2K BMS1 BOLA2 BOP1 BPTF BRAT1 BRIX1 BRK1 BSG BTAF1 BTF3 BTK BUB3 BUD23 BUD31 BYSL BZW1 BZW2 C1QBP C8orf33 CACYBP CAD CALB1 CAND1 CANX CAP1 CAPN1 CAPN2 CAPNS1 CAPRIN1 CAPZA1 CAPZA2 CAPZB CARHSP1 CARM1 CASC3 CASP6 CAT CAVIN1 CBFB CBR1 CBX1 CBX3 CBX5 CCAR1 CCAR2 CCDC124 CCDC137 CCDC170 CCDC47 CCDC59 CCDC86 CCNB1 CCNB2 CCNH CCNT1 CCT2 CCT3 CCT4 CCT5 CCT6A CCT7 CCT8 CD2AP CD2BP2 CDC23 CDC27 CDC37 CDC42 CDC45 CDC5L CDC73 CDCA5 CDCA8 CDK11A CDK2 CDK4 CDK5 CDK5RAP2 CDK6 CDK7 CDK9 CEBPZ CELF1 CELF2 CENPC CENPF CENPV CEP170 CEP85 CFAP20 CFL1 CGGBP1 CHAF1B CHCHD1 CHCHD3 CHD1 CHD4 CHD7 CHERP CHID1 CHMP2A CHTOP CIAO1 CIAO2B CIAPIN1 CIP2A CIRBP CISD1 CISD2 CIT CIZ1 CKAP5 CKB CKMT1A CKS1B CKS2 CLASP1 CLASP2 CLIC1 CLIC2 CLIC4 CLIC5 CLINT1 CLNS1A CLP1 CLPB CLPX CLTA CLTC CMAS CMBL CMIP CMPK1 CMSS1 CNBP CNN1 CNN2 CNOT1 CNOT4 CNOT7 CNOT9 COASY COIL COL18A1 COL7A1 COLGALT1 COMMD2 COMMD3 COMT COPA COPB1 COPB2 COPE COPG1 COPG2 COPS2 COPS3 COPS4 COPS5 COPS6 COPS7B COPS8 COPZ1 COQ6 CORO1B CORO1C CORO2A CORO7 COTL1 COX5A COX6B1 COX6C COXFA4 CPEB4 CPNE1 CPNE3 CPSF1 CPSF2 CPSF3 CPSF4 CPSF6 CPSF7 CPVL CRADD CRKL CRNKL1 CRTC2 CS CSDE1 CSE1L CSK CSNK1A1 CSNK1D CSNK2A1 CSNK2A2 CSNK2B CSRP1 CSTB CSTF1 CSTF2 CSTF3 CT45A5 CTBP1 CTNNBL1 CTNND1 CTPS1 CTR9 CTSB CTU1 CUL1 CUL2 CUL4B CWC22 CWC27 CXorf38 CYC1 CYCS CYFIP1 DAB2 DAD1 DAP3 DARS1 DAZAP1 DBN1 DCAF1 DCAF13 DCAF16 DCAF7 DCD DCK DCTN1 DCTN2 DCTN3 DCTN5 DCUN1D5 DCXR DDA1 DDB1 DDOST DDRGK1 DDT DDX1 DDX10 DDX17 DDX18 DDX19A DDX20 DDX21 DDX23 DDX24 DDX27 DDX39A DDX3X DDX41 DDX42 DDX46 DDX47 DDX49 DDX5 DDX50 DDX51 DDX52 DDX54 DDX56 DDX6 DECR1 DEF6 DEK DGCR6L DHFR DHRS1 DHX15 DHX16 DHX29 DHX30 DHX36 DHX37 DHX38 DHX8 DHX9 DIAPH1 DIDO1 DIMT1 DIS3 DKC1 DLAT DLD DLGAP5 DLST DMD DNAAF10 DNAAF5 DNAH14 DNAH6 DNAH9 DNAJA1 DNAJA2 DNAJB1 DNAJB4 DNAJB6 DNAJC19 DNAJC2 DNAJC7 DNAJC8 DNAJC9 DNM2 DNMT1 DNTTIP2 DOCK2 DOCK8 DPH5 DPM1 DPY30 DRG1 DRG2 DSG1 DSP DST DTL DTYMK DUS3L DUSP12 DUSP3 DUSP9 DUT DVL2 DVL3 DYNC1H1 DYNLL1 DYNLL2 DYNLT1 EBNA1BP2 ECH1 ECI1 ECI2 ECPAS EDC3 EDC4 EDF1 EEA1 EED EEF1A1 EEF1B2 EEF1D EEF1E1 EEF1G EEF2 EFTUD2 EHD1 EHD2 EHD4 EIF1 EIF1AX EIF2A EIF2AK2 EIF2B1 EIF2B2 EIF2B3 EIF2B4 EIF2B5 EIF2S1 EIF2S2 EIF2S3 EIF3A EIF3B EIF3C EIF3D EIF3E EIF3F EIF3G EIF3H EIF3I EIF3J EIF3K EIF3L EIF3M EIF4A1 EIF4A3 EIF4B EIF4E EIF4E2 EIF4ENIF1 EIF4G1 EIF4G2 EIF4G3 EIF4H EIF5 EIF5A EIF5B EIF6 ELAVL1 ELOB ELOC ELP2 ELP3 EMC1 EMC2 EMC3 EMC6 EMC7 EMC8 EMD EMG1 ENO1 ENY2 EP300 EP400 EPB41 EPB41L2 EPPK1 EPRS1 EPS15 ERC1 ERCC2 ERCC3 ERH ERLIN2 ERP44 ESCO2 ESD ESS2 ESYT1 ESYT2 ETF1 ETFA ETFB EWSR1 EXOC3 EXOSC1 EXOSC10 EXOSC2 EXOSC3 EXOSC4 EXOSC5 EXOSC6 EXOSC7 EXOSC8 EXOSC9 EZH2 EZR FAM120A FAM50A FANCD2 FANCI FARSA FARSB FASN FASTKD4 FAT1 FAU FBL FBLN1 FBXL12 FCF1 FDFT1 FDXR FEN1 FERMT3 FGF2 FH FHL3 FIP1L1 FKBP1A FKBP3 FKBP4 FKBP5 FLG2 FLII FLNA FLNB FLNC FLOT1 FLOT2 FN1 FN3K FRG1 FSCN1 FTH1 FTSJ3 FUBP1 FUBP3 FUNDC2 FUS FXR1 G3BP1 G3BP2 G6PD GABPA GAK GALE GALK1 GANAB GAPDH GAPVD1 GAR1 GART GATA1 GATAD2A GATAD2B GATD1 GCLM GCN1 GDI2 GEMIN4 GEMIN5 GEMIN6 GET3 GFUS GID8 GIGYF1 GIGYF2 GINS1 GINS3 GLG1 GLO1 GLRX3 GLUD1 GLYR1 GMPPA GMPR GMPS GNAI3 GNB1 GNB1L GNB2 GNE GNL2 GNL3 GOLGA2 GOLGB1 GORASP2 GOT2 GPI GPKOW GRB2 GRWD1 GSE1 GSPT1 GSTK1 GSTM2 GSTO1 GSTP1 GTF2A2 GTF2B GTF2F2 GTF2H2 GTF2H3 GTF2H4 GTF2I GTF3C1 GTF3C3 GTF3C4 GTF3C5 GTPBP4 GTSF1 H1-10 H1-2 H1-4 H1-5 H2AC11 H2AC21 H2AX H2AZ2 H2BC17 H2BC26 H2BC9 H3C15 H4C16 HADHA HADHB HAT1 HAUS1 HBA1 HBD HBE1 HBG1 HBG2 HBQ1 HBS1L HBZ HCFC1 HDAC1 HDAC2 HDAC3 HDLBP HEATR1 HELZ HEMK2 HEPH HERC1 HERC2 HGFAC HGH1 HHEX HIC2 HINT1 HINT3 HMBS HMG20A HMG20B HMGA1 HMGB1 HMGB2 HMGB3 HMGCS1 HNRNPA0 HNRNPA1 HNRNPA2B1 HNRNPA3 HNRNPAB HNRNPC HNRNPD HNRNPDL HNRNPF HNRNPH1 HNRNPH2 HNRNPH3 HNRNPK HNRNPL HNRNPLL HNRNPM HNRNPR HNRNPU HNRNPUL1 HNRNPUL2 HOXB9 HP1BP3 HPRT1 HRNR HSD17B10 HSD17B11 HSD17B4 HSP90AA1 HSP90AB1 HSP90B1 HSPA14 HSPA1A HSPA1L HSPA4 HSPA4L HSPA5 HSPA8 HSPA9 HSPB1 HSPBP1 HSPD1 HSPE1 HSPG2 HSPH1 HTATIP2 HUWE1 HYDIN IARS1 IDH2 IDH3A IDI1 IFITM2 IGF2BP1 IGF2BP2 IGF2BP3 IK IKZF1 ILF2 ILF3 ILK ILKAP IMMT IMP3 IMP4 IMPDH2 INCENP INPPL1 INTS1 INTS13 INTS3 INTS9 IPO4 IPO5 IPO7 IPO8 IPO9 IQGAP1 IQGAP2 IRAK1 IRF2BP1 IRF2BP2 IRGC ITGA5 ITGAM ITGAV ITGB1 ITPA ITPR2 JAG2 JUP KARS1 KAT2A KAT6B KDM1A KDM3B KDM5C KEAP1 KGD4 KHDC4 KHDRBS1 KHSRP KIDINS220 KIF11 KIF14 KIF18B KIF22 KIF2A KIF2C KIF4A KIF5B KIFC1 KPLCE KPNA1 KPNA2 KPNA3 KPNA4 KPNA6 KPNB1 KPRP KRR1 KRT1 KRT10 KRT14 KRT16 KRT17 KRT18 KRT19 KRT2 KRT3 KRT4 KRT5 KRT6A KRT6B KRT6C KRT77 KRT78 KRT8 KRT9 KTI12 KTN1 LANCL1 LAP3 LARP1 LARP4 LARP4B LARP7 LARS1 LAS1L LASP1 LBR LCMT1 LCP1 LDB1 LDHA LDHB LGALS1 LGTN LIG1 LIG3 LIMS1 LIN28B LLPH LMNA LMNB1 LMNB2 LMO2 LONP1 LRBA LRPPRC LRRC47 LRRC59 LSM12 LSM14A LSM2 LSM3 LSM4 LSM6 LSM7 LSM8 LTN1 LUC7L2 LUC7L3 LYAR LYPLA1 LYPLA2 LYPLAL1 LYRM4 MACF1 MACROD1 MACROH2A1 MAD2L1 MAFG MAGEA1 MAGEC1 MAGOHB MAGT1 MAK16 MAP4 MAP4K4 MAPK1 MAPK14 MAPK3 MAPK8 MAPKAPK2 MAPRE1 MAPRE2 MAT2A MAT2B MATR3 MBD3 MBNL1 MCM2 MCM3 MCM4 MCM5 MCM6 MCM7 MCRIP2 MCTS1 MDC1 MDH2 MDN1 MED12 MED20 MED22 MEMO1 MEN1 MEPCE METAP1 METTL1 METTL13 METTL14 METTL2B METTL9 MFAP1 MGST2 MIF MKI67 MKRN2 MLF2 MLST8 MMGT1 MMS19 MOB2 MOGS MORC3 MORF4L1 MOV10 MPG MPHOSPH10 MPLKIP MPP1 MRE11 MRI1 MRPL1 MRPL11 MRPL12 MRPL13 MRPL14 MRPL15 MRPL17 MRPL18 MRPL2 MRPL22 MRPL23 MRPL27 MRPL3 MRPL37 MRPL39 MRPL43 MRPL45 MRPL48 MRPL53 MRPL55 MRPS11 MRPS16 MRPS2 MRPS21 MRPS22 MRPS23 MRPS26 MRPS27 MRPS28 MRPS34 MRPS5 MRPS6 MRPS7 MRTO4 MSH2 MSH6 MSI2 MSN MT-CO2 MTA1 MTA2 MTDH MTHFD1 MTHFD1L MTHFD2 MTHFR MTOR MTPN MTREX MTX2 MVB12A MVK MYBBP1A MYCBP MYD88 MYH10 MYH9 MYL12B MYL4 MYL6 MYO18A MYO1D NAA10 NAA15 NAA50 NACA NAMPT NANS NAP1L1 NAP1L4 NAPA NAPG NASP NAT10 NCAPD2 NCAPD3 NCAPG NCAPG2 NCBP1 NCOA3 NCOR2 NDC80 NDUFA2 NDUFA3 NDUFA5 NDUFA6 NDUFA7 NDUFB10 NDUFB4 NDUFB9 NDUFC2 NDUFS1 NDUFS3 NDUFS8 NDUFV1 NDUFV2 NEK7 NELFA NELFB NELFCD NEMF NGDN NHP2 NIFK NIN NIP7 NIPBL NIPSNAP1 NIPSNAP2 NKRF NLE1 NLRP2 NLRP7 NMD3 NME2 NMNAT1 NMRAL1 NMT1 NOB1 NOC2L NOC3L NOC4L NOL10 NOL11 NOL6 NOL7 NOLC1 NONO NOP10 NOP14 NOP16 NOP2 NOP53 NOP56 NOP58 NOP9 NOSIP NPLOC4 NPM1 NPM3 NQO1 NRAS NRM NSA2 NSF NSMCE1 NSMCE3 NSMCE4A NSUN2 NSUN5 NSUN6 NTMT1 NTPCR NUB1 NUBP2 NUCLEOLIN NUDC NUDCD2 NUDT16L1 NUDT21 NUDT4 NUDT5 NUF2 NUFIP2 NUMA1 NUMB NUP107 NUP133 NUP153 NUP155 NUP160 NUP188 NUP205 NUP210 NUP214 NUP35 NUP37 NUP43 NUP50 NUP54 NUP58 NUP62 NUP85 NUP88 NUP93 NUP98 NUSAP1 NUTF2 NXF1 NXT1 OARD1 OAT OGDH OGT OLA1 ORC3 ORC4 ORC5 ORC6 OSBP OSGEP OSTC OSTF1 OTUD6B OXSR1 P2RY11 P3H1 PA2G4 PABPC1 PABPC4 PAFAH1B2 PAFAH1B3 PAICS PAK1IP1 PAM16 PANK4 PAPSS1 PARK7 PARN PARP1 PAXBP1 PBK PBRM1 PCBD2 PCBP1 PCBP2 PCGF5 PCID2 PCM1 PCMT1 PCNA PCNT PCSK9 PCYT2 PDAP1 PDC PDCD10 PDCD11 PDCD2L PDCD4 PDCD5 PDCD6 PDCD6IP PDCD7 PDHA1 PDHB PDIA3 PDIA5 PDIA6 PDLIM1 PDLIM4 PDLIM5 PDLIM7 PDS5A PDS5B PDXP PEF1 PELO PELP1 PES1 PFDN1 PFDN2 PFDN6 PFKFB4 PFKL PFKM PFKP PFN1 PGAM5 PGD PGK1 PHB1 PHB2 PHF19 PHF5A PHF6 PHGDH PHLDB1 PHPT1 PI4KA PIAS1 PICALM PIH1D1 PIK3C2A PIN1 PITHD1 PITX1 PKM PKP1 PKP3 PLEC PLK1 PLOD1 PLOD3 PLRG1 PLXNA1 PMF1 PMM2 PMPCA PMVK PNKP PNN PNO1 PNPT1 POGZ POLA1 POLB POLD1 POLD2 POLDIP2 POLDIP3 POLE POLR1A POLR1B POLR1C POLR1D POLR1E POLR2A POLR2B POLR2C POLR2E POLR2G POLR2H POLR2J POLR3A POLR3B POP1 POP4 POP7 POTEF POU2F1 PPA1 PPFIA1 PPIA PPIB PPID PPIE PPIF PPIG PPIH PPIL1 PPIL2 PPIL3 PPIL4 PPIP5K1 PPIP5K2 PPM1G PPME1 PPP1CA PPP1CB PPP1CC PPP1R10 PPP1R12A PPP1R13L PPP1R8 PPP2CB PPP2R1A PPP2R1B PPP2R2A PPP2R5D PPP4C PPP6C PQBP1 PRAME PRCC PRDX1 PRDX2 PRDX3 PRDX5 PRDX6 PRIM1 PRIM2 PRKAG1 PRKCB PRKDC PRKRA PRMT1 PRMT5 PRMT6 PRMT7 PRPF19 PRPF3 PRPF31 PRPF38A PRPF39 PRPF4 PRPF40A PRPF6 PRPF8 PRPS1 PRPS2 PRPSAP2 PRRC2A PRRC2C PSIP1 PSMA1 PSMA2 PSMA3 PSMA4 PSMA5 PSMA6 PSMA7 PSMB1 PSMB2 PSMB3 PSMB4 PSMB5 PSMB6 PSMB7 PSMC1 PSMC2 PSMC3 PSMC4 PSMC5 PSMC6 PSMD1 PSMD10 PSMD11 PSMD12 PSMD13 PSMD14 PSMD2 PSMD3 PSMD4 PSMD5 PSMD6 PSMD7 PSMD8 PSMD9 PSME3 PSMF1 PSMG1 PSMG2 PSMG3 PSPC1 PSTPIP2 PTBP1 PTBP3 PTCD3 PTGES2 PTGES3 PTP4A2 PTPMT1 PTPN1 PTPN2 PTPN23 PTRH2 PTRHD1 PUF60 PUM1 PUM2 PUM3 PURA PWP2 PXN PYCR1 PYCR2 PYCR3 QKI QPCTL QPRT QRICH1 RAB10 RAB11A RAB13 RAB14 RAB1A RAB23 RAB27A RAB35 RAB3GAP2 RAB5A RAB5C RAB8A RAB8B RABGGTB RABL3 RAC1 RAC2 RACK1 RAD21 RAD23B RAD50 RAD54L2 RAE1 RALB RALY RAN RANBP1 RANBP2 RANGAP1 RAP1A RAP1B RAP2B RARS1 RAVER1 RAVER2 RBBP4 RBBP5 RBBP7 RBFOX2 RBM10 RBM12 RBM12B RBM14 RBM15 RBM17 RBM22 RBM25 RBM26 RBM27 RBM28 RBM3 RBM33 RBM34 RBM38 RBM39 RBM4 RBM42 RBM47 RBM4B RBM7 RBM8A RBMX RBMXL1 RBPMS2 RCC1 RCC2 RCL1 RCOR1 RDH11 RDH13 RECQL RELA RELN REXO4 RFC1 RFC2 RFC3 RFC4 RFC5 RGS10 RHEB RHOA RHOC RHOG RHOXF2 RIC8A RIF1 RING1 RMND1 RNASEH2A RNF114 RNF126 RNF138 RNF20 RNF213 RNF214 RNF40 RNGTT RNH1 RNMT RNPS1 RO60 RPA1 RPA2 RPA3 RPAP3 RPF1 RPF2 RPIA RPL10 RPL10A RPL11 RPL12 RPL13 RPL13A RPL14 RPL15 RPL17 RPL18 RPL18A RPL19 RPL21 RPL22 RPL23 RPL23A RPL24 RPL26 RPL26L1 RPL27 RPL27A RPL28 RPL29 RPL3 RPL30 RPL31 RPL32 RPL34 RPL35 RPL35A RPL36 RPL36A RPL36AL RPL37A RPL38 RPL4 RPL5 RPL6 RPL7 RPL7A RPL7L1 RPL8 RPL9 RPLP0 RPLP2 RPN1 RPN2 RPP14 RPP25L RPP30 RPP38 RPRD1A RPRD1B RPRD2 RPS10 RPS11 RPS12 RPS13 RPS14 RPS15 RPS15A RPS16 RPS17 RPS18 RPS19 RPS19BP1 RPS2 RPS20 RPS21 RPS23 RPS24 RPS25 RPS26 RPS27A RPS27L RPS28 RPS29 RPS3 RPS3A RPS4X RPS5 RPS6 RPS6KA1 RPS6KA3 RPS7 RPS8 RPS9 RPSA RRBP1 RRM1 RRM2 RRP1 RRP12 RRP15 RRP1B RRP8 RRP9 RRS1 RSF1 RSL1D1 RSL24D1 RSU1 RTCA RTCB RTL8C RTRAF RUNX1 RUVBL1 RUVBL2 S100A11 S100A8 SACK1A SAE1 SAFB SAFB2 SAMHD1 SAMSN1 SAP18 SAP30BP SAR1A SAR1B SARNP SART1 SART3 SASS6 SATB2 SBDS SBNO1 SCAF11 SCAF4 SCAF8 SCRIB SCYL2 SDAD1 SDHA SDSL SEC13 SEC16A SEC22B SEC23B SEC23IP SEC31A SEC61A1 SEC61B SEH1L SEPTIN11 SEPTIN7 SEPTIN9 SERBP1 SERPINB6 SERPINB9 SERPINH1 SET SF1 SF3A1 SF3A3 SF3B1 SF3B2 SF3B3 SF3B5 SF3B6 SFPQ SGTA SH3GLB1 SH3GLB2 SHMT2 SHROOM3 SIN3A SKIC8 SKP1 SKP2 SLC25A1 SLC25A3 SLC25A5 SLC25A6 SLIRP SLTM SLX9 SMAP1 SMAP2 SMARCA4 SMARCA5 SMARCB1 SMARCC1 SMARCC2 SMARCD1 SMARCD2 SMARCE1 SMC1A SMC2 SMC3 SMC4 SMC5 SMC6 SMCHD1 SMG1 SMG7 SMG9 SMN1 SMPD4 SMU1 SNAP23 SNAP29 SND1 SNF8 SNRNP200 SNRNP40 SNRNP70 SNRPA SNRPA1 SNRPB SNRPB2 SNRPD1 SNRPD2 SNRPD3 SNRPE SNRPF SNRPG SNU13 SNW1 SNX3 SNX9 SON SPAG9 SPC24 SPC25 SPEN SPOUT1 SPRR2A SPTA1 SPTAN1 SPTBN1 SPTBN2 SPTLC1 SQSTM1 SRCAP SREK1 SRI SRM SRP14 SRP19 SRP54 SRP68 SRP72 SRP9 SRPK1 SRPK2 SRPRA SRPRB SRRM1 SRRM2 SRRT SRSF1 SRSF10 SRSF11 SRSF2 SRSF3 SRSF4 SRSF5 SRSF6 SRSF7 SRSF9 SRXN1 SSB SSBP1 SSBP3 SSR1 SSR4 SSRP1 SSU72 STAG2 STAT1 STAT3 STAT5A STAT6 STAU1 STAU2 STEEP1 STIP1 STK26 STK4 STMN1 STOM STOML2 STON2 STRAP STRBP STUB1 STX4 SUB1 SUGP2 SUGT1 SULT1A1 SULT1A3 SUMF2 SUMO1 SUMO3 SUPT16H SUPT4H1 SUPT5H SUPT6H SUPV3L1 SURF6 SUZ12 SYK SYMPK SYNCRIP SYNE1 TAF15 TAGLN2 TALDO1 TARDBP TARS1 TBC1D15 TBCA TBCB TBCE TBL1XR1 TBL2 TBL3 TBPL1 TCAF1 TCEA1 TCERG1 TCF12 TCF20 TCF3 TCOF1 TCP1 TELO2 TES TEX10 TFAM TFB2M TFCP2 TFIP11 TFRC THBS1 THOC1 THOC2 THOC3 THOC5 THOC6 THOC7 THRAP3 THYN1 TIA1 TIAL1 TIMELESS TIMM13 TIMM21 TIMM50 TJP1 TK1 TKT TLE5 TLN1 TLN2 TMA16 TMA7 TMCO1 TMEM214 TMOD3 TMPO TNFSF9 TNPO1 TNPO3 TNRC6B TOE1 TOMM20 TOMM34 TOP1 TOP2A TOP2B TOP3B TOPBP1 TOR1AIP2 TOR1B TP53RK TPI1 TPM3 TPP1 TPR TPX2 TRA2A TRA2B TRAP1 TRAPPC1 TRAPPC3 TRAPPC4 TRAPPC5 TRIM21 TRIM24 TRIM25 TRIM28 TRIM33 TRIM56 TRIP11 TRIP13 TRIP6 TRMT1 TRMT10C TRMT112 TRMT1L TRMT2A TRRAP TSC2 TSEN34 TSFM TSG101 TSLIG2 TSLIG3A TSLIG3B TSN TSNAX TSR1 TTC27 TTC4 TTC9C TTI2 TTLL12 TTN TUBA1A TUBA1B TUBA1C TUBA4A TUBAL3 TUBB TUBB2A TUBB3 TUBB4B TUBB6 TUBG1 TUBGCP2 TUFM TUT4 TXN TXNDC17 TXNL1 TXNL4A TYMS U2AF1 U2AF2 U2SURP UBA1 UBA2 UBA52 UBA6 UBAC1 UBAP2 UBAP2L UBE2D3 UBE2I UBE2L3 UBE2M UBE2N UBE2S UBE2V1 UBL4A UBL5 UBQLN1 UBQLN2 UBQLN4 UBR4 UBR5 UBTF UBXN1 UCHL3 UCHL5 UCK2 UFD1 UFL1 UGDH UHRF1 UMPS UNC13D UNC45A UPF1 UPF2 UPF3B UQCC5 UQCRC1 UQCRC2 UQCRQ URB1 URB2 UROD USP10 USP14 USP15 USP20 USP34 USP39 USP48 USP5 USP7 USP9X UTP11 UTP14A UTP15 UTP18 UTP20 UTP25 UTP3 UTP4 UTP6 UTRN UXT VAMP8 VAPA VAPB VARS1 VASP VBP1 VCL VCP VDAC1 VDAC2 VIM VIRMA VPS25 VPS28 VPS29 VPS35 VPS37B VPS4A VRK1 WARS1 WDHD1 WDR1 WDR12 WDR18 WDR3 WDR33 WDR36 WDR43 WDR46 WDR5 WDR70 WDR74 WDR75 WDR77 WDR82 WRN WRNIP1 WTAP XAB2 XPO1 XPO5 XPO7 XPOT XRCC1 XRCC5 XRCC6 XRN1 XRN2 YARS1 YARS2 YBX1 YDJC YES1 YJEFN3 YLPM1 YRDC YTHDC2 YTHDF1 YTHDF2 YTHDF3 YWHAB YWHAE YWHAG YWHAH YWHAQ YWHAZ YY1 ZC3H11A ZC3H14 ZC3H15 ZC3H4 ZC3H7A ZC3HAV1 ZCCHC8 ZCCHC9 ZFAND1 ZFR ZMYND8 ZNF24 ZNF326 ZNF385A ZNF512 ZNF598 ZNF609 ZNF622 ZNF638 ZNHIT2 ZNRD2 ZSWIM8 ZW10
